Paper: PMC12455977 (part 3 of 7)
Gene lists read by software from the paper's tables and supplementary files (Rummagene). Names were converted to human gene symbols, whatever the organism studied; row order is not kept.

Column: jvi.00829-25-s0002.xlsx-Supplementary_Table_2D-Unnamed_2
Genes (2446): AAMP AARS1 ABCB6 ABCC1 ABCC4 ABCC5 ABCE1 ABCF1 ABCG2 ABHD12 ABHD13 ABHD14B ABHD17B ABI1 ABLIM1 ABRACL ABRAXAS2 ACAA1 ACAT1 ACAT2 ACBD3 ACER1 ACLY ACO1 ACOT1 ACOT7 ACP1 ACP2 ACP3 ACTA2 ACTB ACTBL2 ACTG1 ACTN1 ACTN4 ACTR10 ACTR1A ACTR1B ACTR2 ACTR3 ACY1 ACYP1 ADAM10 ADAM15 ADAM17 ADAM9 ADCY10 ADGRE5 ADGRG1 ADH5 ADI1 ADISSP ADK ADPGK ADPRS ADRM1 ADSL ADSS2 AFAP1L2 AFDN AFF1 AFTPH AGFG1 AGL AGO1 AGO2 AGPS AGRN AGTRAP AHCY AHCYL2 AHNAK AHNAK2 AHSA1 AIDA AIMP1 AIMP2 AIP AK1 AKAP12 AKR1A1 AKR1B1 AKR1B10 AKR1C2 AKR7A2 AKTIP ALAD ALB ALCAM ALDH16A1 ALDH1A1 ALDH1A3 ALDH3A2 ALDH7A1 ALDH9A1 ALDOA ALDOC ALKBH3 ALPG ALPP ALYREF AMDHD2 AMPD2 ANKFY1 ANKH ANKRD13A ANO1 ANO6 ANP32A ANP32B ANPEP ANTXR2 ANXA1 ANXA11 ANXA13 ANXA2 ANXA3 ANXA4 ANXA5 ANXA6 ANXA7 ANXA8 ANXA8L1 AP1AR AP1B1 AP1G1 AP1G2 AP1M1 AP1M2 AP1S1 AP1S2 AP1S3 AP2A1 AP2A2 AP2B1 AP2M1 AP2S1 AP3B1 AP3D1 AP3M1 AP3M2 AP3S1 AP4E1 AP4M1 AP4S1 APEH APEX1 APH1A API5 APIP APMAP APOA1 APRT ARCN1 ARF1 ARF4 ARF5 ARF6 ARFGAP1 ARFGEF1 ARFGEF2 ARFIP1 ARFIP2 ARFRP1 ARG1 ARHGAP1 ARHGAP18 ARHGAP42 ARHGDIA ARHGDIB ARHGEF37 ARIH1 ARL1 ARL2BP ARL3 ARL6IP5 ARL8A ARL8B ARMH3 ARPC1A ARPC1B ARPC2 ARPC3 ARPC4 ARPC5 ARPC5L ARPP19 ARRDC1 ASAH1 ASCC1 ASCC2 ASF1A ASL ASPH ASS1 ATG3 ATG5 ATG9A ATIC ATP11B ATP11C ATP13A3 ATP1A1 ATP1B1 ATP1B3 ATP2B1 ATP2B4 ATP2C1 ATP5F1A ATP5F1B ATP6AP1 ATP6V0A1 ATP6V0A2 ATP6V0C ATP6V0D1 ATP6V1A ATP6V1B1 ATP6V1B2 ATP6V1C1 ATP6V1D ATP6V1E1 ATP6V1G1 ATP6V1H ATP8B1 ATP9A ATP9B ATXN10 ATXN2L B3GNT2 B4GALT1 B4GALT4 BABAM2 BAG2 BAG3 BAG4 BAG5 BAG6 BAIAP2 BAIAP2L1 BASP1 BAX BCAM BCAP31 BCAR1 BCL10 BCL2L1 BCL2L13 BET1 BET1L BICD2 BID BIN3 BKGD BLMH BLOC1S2 BLVRA BLVRB BOLA2B BPNT1 BPNT2 BRCC3 BRI3BP BROX BSDC1 BSG BTF3 BTF3L4 BUB3 BZW2 C10orf71 C11orf68 C17orf75 C1GALT1 C1GALT1C1 C1QBP C1orf116 C2CD5 C2orf69 C5orf15 C9orf78 CA2 CAB39 CACFD1 CACYBP CALD1 CALR CALU CAMSAP2 CAMSAP3 CAND1 CANT1 CANX CAP1 CAP2 CAPG CAPN1 CAPN2 CAPNS1 CAPNS2 CAPRIN1 CAPZA1 CAPZA2 CAPZB CARD10 CARM1 CARMIL1 CARNMT1 CARS1 CASC3 CASK CASP14 CASP3 CASP6 CAST CAT CAV1 CAV2 CAVIN1 CAVIN3 CBFB CBL CBR1 CBR3 CBX3 CC2D1A CC2D1B CCDC124 CCDC126 CCDC186 CCDC22 CCDC25 CCDC33 CCDC43 CCDC50 CCDC6 CCDC9 CCDC93 CCDC9B CCNB1 CCNB2 CCNL1 CCT2 CCT3 CCT4 CCT5 CCT6A CCT7 CCT8 CD109 CD151 CD1D CD276 CD2AP CD44 CD46 CD47 CD55 CD58 CD59 CD63 CD70 CD81 CD82 CD9 CDC16 CDC27 CDC37 CDC42 CDC50A CDC50B CDCP1 CDH1 CDH13 CDH2 CDH3 CDIPT CDK1 CDK6 CDSN CDV3 CEMIP2 CERT1 CES2 CETN2 CFAP20 CFAP70 CFDP1 CFL1 CFL2 CHMP1A CHMP1B CHMP2A CHMP2B CHMP3 CHMP4A CHMP4B CHMP4C CHMP5 CHMP6 CHORDC1 CHP1 CHST14 CIAO2A CIRBP CKAP4 CKAP5 CKB CKMT1B CKS1B CLCA2 CLCN3 CLDN1 CLDN12 CLDN8 CLDND1 CLEC16A CLEC2B CLIC1 CLIC4 CLINT1 CLIP1 CLN3 CLNS1A CLTA CLTB CLTC CMPK1 CMTM3 CMTM4 CMTM6 CMTM8 CNDP2 CNIH4 CNN2 CNN3 CNNM4 CNOT1 CNOT10 CNOT12 CNOT3 CNOT7 CNOT9 CNP CNPY2 CNTN1 COASY COG1 COG3 COG5 COG8 COL17A1 COL7A1 COLGALT1 COMMD10 COMMD2 COMMD3 COMMD4 COMMD5 COMMD7 COMMD9 COMT COPA COPB1 COPB2 COPE COPG1 COPG2 COPS2 COPS3 COPS4 COPS5 COPS6 COPS7A COPS7B COPS8 COPZ1 CORO1B CORO1C COTL1 CPD CPNE1 CPNE2 CPNE3 CPPED1 CPSF6 CPSF7 CRABP2 CRB3 CRIP1 CRIP2 CRK CRKL CROT CRTAP CRYBG1 CRYZ CRYZL1 CS CSE1L CSK CSNK1A1 CSNK1D CSNK2A1 CSNK2A2 CSNK2B CSPG4 CSRP1 CSRP2 CSTB CSTF3 CTNNA1 CTNNB1 CTNNBL1 CTNND1 CTPS1 CTSA CTSB CTSC CTSD CTTN CUL1 CUL2 CUL3 CUL4B CUL5 CUTA CUX1 CUX2 CWC27 CWF19L1 CXADR CYB561 CYB561D1 CYB561D2 CYB5B CYB5R3 CYBRD1 CYCS CYFIP1 CYRIB CYSTM1 CZIB DAD1 DAG1 DAGLA DAGLB DARS1 DAZAP1 DBI DBNL DBR1 DCAF7 DCD DCPS DCTD DCTN1 DCTN2 DCTN3 DCTN4 DCTN5 DCTPP1 DCUN1D1 DCXR DDAH1 DDB1 DDOST DDT DDX1 DDX17 DDX39B DDX3X DDX42 DDX5 DDX6 DENR DERA DERL1 DHRS7 DHX15 DHX29 DHX36 DHX9 DIAPH1 DIP2B DLG1 DNAJA1 DNAJA2 DNAJB1 DNAJB11 DNAJB2 DNAJB4 DNAJC13 DNAJC17 DNAJC3 DNAJC5 DNAJC7 DNAJC8 DNAJC9 DNASE1L1 DNM1L DNM2 DNPEP DNPH1 DOP1A DOP1B DPCD DPM1 DPP3 DPP4 DPP7 DPP9 DPYSL2 DR1 DRAP1 DRG1 DSC1 DSC3 DSG1 DSG2 DSG3 DSP DSTN DTD1 DUSP14 DUT DYM DYNC1H1 DYNC1I2 DYNC1LI1 DYNC1LI2 DYNLT1 DYNLT3 DYSF EBP ECE1 ECPAS EDF1 EDIL3 EEA1 EEF1A2 EEF1B2 EEF1D EEF1E1 EEF1G EEF2 EFCAB14 EFHD2 EFR3A EFTUD2 EGFR EHBP1L1 EHD1 EHD2 EHD3 EHD4 EIF1 EIF1AD EIF1AX EIF2A EIF2B1 EIF2B2 EIF2S1 EIF2S2 EIF2S3 EIF3A EIF3B EIF3C EIF3D EIF3E EIF3F EIF3G EIF3H EIF3I EIF3J EIF3K EIF3L EIF3M EIF4A1 EIF4A2 EIF4A3 EIF4B EIF4E EIF4E2 EIF4G1 EIF4G2 EIF4H EIF5 EIF5A EIF5B EIF6 EIPR1 ELAVL1 ELOB ELOC ELP6 EMB EMC1 EMC2 EMC7 EMD EMG1 EML2 EMP3 ENAH ENDOD1 ENO1 ENO2 ENO3 ENOPH1 ENPP4 ENSA ENTPD3 EPB41L1 EPB41L2 EPCAM EPHA1 EPHA2 EPHX1 EPHX2 EPN1 EPN2 EPPK1 EPRS1 EPS15 EPS15L1 EPS8 EPS8L2 ERAP1 ERGIC1 ERGIC2 ERGIC3 ERMP1 ERO1A ERP29 ERP44 ESD ESYT1 ETF1 EVA1A EVPL EWSR1 EXOC2 EXOC3 EXOC4 EXOC5 EXOC6B EXOC7 EXOC8 EXOSC2 EXOSC4 EXOSC7 EZR F11R F3 FABP3 FABP5 FAF1 FAH FAHD1 FAM107B FAM114A1 FAM114A2 FAM120A FAM174A FAM177A1 FAM234A FAM234B FAM3C FAM91A1 FAP FAR1 FARSA FARSB FAS FASN FAU FBP1 FBP2 FBXL20 FBXO3 FBXO7 FCGRT FCHO2 FDPS FERMT2 FEZ2 FH FHIP1A FHIP2A FIBP FIS1 FKBP10 FKBP15 FKBP1A FKBP2 FKBP3 FKBP4 FKBP9 FLG2 FLII FLNA FLNB FLNC FLOT1 FLOT2 FLVCR1 FMR1 FNBP1L FNTA FNTB FOCAD FRRS1 FRYL FSCN1 FTH1 FTO FUBP1 FUBP3 FUCA1 FUS FXYD3 FZD1 FZD2 G3BP1 G3BP2 G6PD GABARAP GABARAPL1 GABARAPL2 GAK GALE GALM GALNT1 GALNT2 GALNT3 GALNT5 GALNT7 GAN GANAB GAPDH GARS1 GART GATD1 GBA1 GBE1 GBF1 GBP1 GBP6 GCLC GCLM GDA GDE1 GDI1 GDI2 GET3 GET4 GFPT1 GFUS GGA3 GGCT GGPS1 GIGYF2 GINS4 GIPC1 GLB1 GLB1L2 GLG1 GLMN GLO1 GLOD4 GLRX3 GLT8D1 GLTP GLUL GMFB GMPPA GMPPB GMPR2 GMPS GNA11 GNA13 GNAI1 GNAI2 GNAI3 GNAQ GNAS GNB1 GNB1L GNB2 GNG12 GNPDA1 GNPNAT1 GNS GOLGA1 GOLGA4 GOLGA5 GOLGA7 GOLGB1 GOLIM4 GOLM1 GOLM2 GOLPH3 GOLPH3L GOLT1B GORAB GORASP2 GOSR1 GOT1 GOT2 GPC1 GPHN GPI GPN1 GPNMB GPR107 GPR108 GPRC5A GPRC5C GPS1 GPX4 GRB2 GRHPR GRIPAP1 GSDMA GSDME GSK3A GSK3B GSN GSPT1 GSPT2 GSR GSS GSTO1 GSTP1 GSTT1 GSTZ1 GTF2F1 GUSB GYG1 H4C16 H6PD HACD3 HAGH HARS1 HAT1 HCFC1 HCFC2 HDDC2 HDGF HDGFL2 HDHD2 HEATR5A HEATR5B HEBP2 HEXA HEXB HFE HGS HIBCH HIF1AN HIKESHI HINT1 HIP1R HLA-A HLA-B HLA-C HLA-F HM13 HMBS HMGB1 HMGCS1 HMOX2 HNRNPA0 HNRNPA1 HNRNPA2B1 HNRNPA3 HNRNPAB HNRNPC HNRNPD HNRNPDL HNRNPF HNRNPH1 HNRNPK HNRNPM HNRNPR HNRNPU HOMER2 HOOK1 HOOK3 HPRT1 HRAS HRNR HS1BP3 HS2ST1 HSD17B12 HSD17B4 HSP90AA1 HSP90AB1 HSP90B1 HSPA2 HSPA4 HSPA4L HSPA5 HSPA8 HSPA9 HSPB1 HSPBP1 HSPH1 HTATIP2 HTT HUWE1 HYOU1 HYPK IAH1 IARS1 ICAM1 IDE IDH1 IDI1 IER3IP1 IFI35 IFITM1 IFITM3 IFT25 IGBP1 IGF2R IGSF3 IGSF8 IK IL18 IL1RN ILF2 ILF3 ILKAP IMPA1 IMPDH2 INF2 INPP1 INPP4B INPPL1 IPO4 IPO5 IPO7 IPO9 IQGAP1 IRF6 ISG15 ISOC1 IST1 ISYNA1 ITFG1 ITGA1 ITGA11 ITGA2 ITGA3 ITGA4 ITGA5 ITGA6 ITGAV ITGB1 ITGB4 ITGB5 ITGB6 ITGB8 ITPA ITSN1 ITSN2 IVL JAGN1 JMJD7 JPT1 JPT2 JTB JUP KARS1 KATNAL2 KCNAB2 KCNK1 KCTD12 KDELR1 KDELR2 KDELR3 KHDRBS1 KHDRBS2 KHSRP KIAA0319L KIAA0930 KIAA1217 KIAA2013 KIF2A KIF5B KIRREL1 KLC1 KLC2 KLC3 KLC4 KNTC1 KPLCE KPNA2 KPNA3 KPNA4 KPNB1 KPRP KRT1 KRT10 KRT13 KRT14 KRT16 KRT17 KRT19 KRT2 KRT27 KRT33A KRT34 KRT35 KRT5 KRT6A KRT7 KRT71 KRT77 KRT78 KRT8 KRT80 KRT86 KRT9 KTN1 KYAT3 LACTB2 LAD1 LAMA5 LAMB2 LAMC1 LAMP1 LAMP2 LAMTOR1 LAMTOR3 LAMTOR4 LANCL1 LANCL2 LAP3 LARP1 LASP1 LDHA LDHB LDLR LENG1 LEPROT LEPROTL1 LGALS1 LGALS3 LGALS3BP LGALS8 LHPP LIMA1 LIN7C LIPA LMAN1 LMAN2 LMAN2L LMBRD1 LMBRD2 LMNA LMNB2 LMO7 LNPEP LPAR1 LPAR2 LRATD2 LRBA LRP1 LRPAP1 LRRC47 LRRC57 LRRC59 LRRC8A LRRC8C LRRC8E LRRFIP1 LRRFIP2 LRSAM1 LSM12 LSM14B LSM2 LSM7 LSM8 LSR LSS LTA4H LUZP1 LXN LYPD3 LYPLA1 LYPLAL1 LZIC LZTFL1 M6PR MACF1 MAD2L1 MAGOHB MAL2 MAN2A1 MANF MAPK1 MAPK15 MAPK3 MAPRE1 MARCKS MARCKSL1 MARK2 MARVELD1 MARVELD2 MARVELD3 MAT2A MAT2B MATR3 MB21D2 MBLAC2 MBOAT7 MBP MCOLN1 MCTS1 MDH1 MDH2 ME1 MEAK7 MELTF MEMO1 MESD METAP2 METTL25B METTL5 MFGE8 MFSD1 MFSD6 MFSD8 MGAT1 MGAT2 MGST2 MGST3 MIEN1 MIF MINK1 MINPP1 MIOS MITD1 MKLN1 MLEC MME MMP14 MOB1A MOB1B MOGS MON1B MON2 MPDU1 MPZL1 MPZL2 MRI1 MSN MTAP MTDH MTHFD1 MTM1 MTMR12 MTMR6 MTMR9 MTOR MTREX MVD MVP MYADM MYCBP MYDGF MYG1 MYH10 MYH14 MYH9 MYL6 MYL9 MYLK MYO1B MYO1C MYO1D MYO1E MYO6 MYOF NAA10 NAA25 NAA50 NACA NADSYN1 NAE1 NAGK NAGPA NAMPT NANS NAP1L1 NAP1L4 NAPA NAPG NAPRT NARS1 NASP NAXE NCEH1 NCK1 NCK2 NCKAP1 NCLN NCS1 NCSTN NDE1 NDFIP1 NDRG1 NDRG2 NDRG3 NDRG4 NDUFAF4 NECAP1 NECAP2 NECTIN1 NECTIN2 NECTIN4 NEDD1 NEDD4 NEDD4L NEDD8 NELFB NF2 NFATC2IP NHERF1 NHSL1 NIBAN1 NIBAN2 NIF3L1 NIPAL1 NIPAL4 NIT1 NIT2 NLN NME1 NME2 NME7 NMI NMT1 NOL3 NONO NOP16 NPC1 NPC2 NPEPPS NPLOC4 NPM1 NPTN NQO1 NQO2 NR2C2AP NRAS NRBP1 NRDC NRP2 NSDHL NSFL1C NT5C NT5C2 NT5DC1 NT5E NTMT1 NUCB1 NUCB2 NUCKS1 NUCLEOLIN NUDC NUDCD3 NUDT13 NUDT15 NUDT16 NUDT21 NUDT5 NUP214 OAS1 OCLN OGA OGFOD1 OGFR OLA1 OSBP OSBPL11 OSBPL1A OSBPL9 OSGEP OSTC OSTF1 OSTM1 OTUB1 OXSR1 P3H1 P4HA1 P4HB PA2G4 PAAF1 PABPC1 PABPC4 PABPC4L PABPN1 PACC1 PACS1 PACSIN2 PACSIN3 PAFAH1B1 PAFAH1B2 PAFAH1B3 PAICS PAIP1 PAK2 PALS1 PANX1 PARD3 PARK7 PARP4 PARVA PATL1 PAWR PBDC1 PCBD1 PCBP1 PCBP2 PCDH1 PCK1 PCMT1 PCNA PCNP PCSK5 PCYOX1 PCYT1A PCYT2 PDAP1 PDCD10 PDCD5 PDCD6 PDCD6IP PDCL3 PDE6D PDGFRB PDIA3 PDIA4 PDIA6 PDLIM1 PDLIM2 PDLIM4 PDLIM5 PDLIM7 PDXK PEA15 PEBP1 PEF1 PEPD PERP PEX11B PFAS PFDN2 PFDN4 PFKL PFKM PFKP PFN1 PGAM1 PGD PGK1 PGLS PGM1 PGM2 PGM2L1 PGM3 PGP PGRMC1 PGRMC2 PHAX PHGDH PHLDB1 PHLDB2 PI4K2A PI4K2B PI4KA PI4KB PICALM PIEZO1 PIGG PIK3C3 PIN1 PIN4 PIP PIP4P1 PIR PITHD1 PITPNA PITPNB PKM PKP3 PLAA PLAUR PLCB3 PLCD1 PLCG1 PLD3 PLEC PLIN3 PLOD1 PLOD3 PLP2 PLPBP PLPP1 PLPP2 PLS1 PLS3 PLSCR1 PLSCR3 PLSCR4 PLXNA1 PLXNA2 PLXNB2 PLXND1 PMM2 PNP PNPO PODXL POLD1 POLR2G PON2 POTEF POTEI PPA1 PPAT PPCS PPIA PPIB PPIC PPIH PPIL1 PPIL2 PPIL3 PPL PPM1A PPM1B PPM1F PPM1H PPME1 PPP1CA PPP1CB PPP1CC PPP1R12A PPP1R13L PPP1R14B PPP1R21 PPP1R7 PPP2CA PPP2CB PPP2R1A PPP2R2A PPP2R5A PPP2R5C PPP2R5D PPP2R5E PPP3CA PPP3CB PPP5C PPP6C PPP6R3 PPT1 PPWD1 PQBP1 PRCP PRDX1 PRDX2 PRDX4 PRDX5 PRDX6 PREP PRKAA1 PRKACA PRKAR1A PRKAR2A PRKCA PRKCSH PRMT1 PRMT5 PRNP PROCR PROM2 PRPF19 PRPS2 PRPSAP2 PRR15 PRRC1 PRRC2B PRRC2C PRSS3 PRSS8 PRXL2A PSAP PSAT1 PSEN1 PSMA1 PSMA2 PSMA3 PSMA4 PSMA5 PSMA6 PSMA7 PSMB1 PSMB10 PSMB2 PSMB3 PSMB4 PSMB5 PSMB6 PSMB7 PSMB8 PSMB9 PSMC1 PSMC3 PSMC5 PSMC6 PSMD1 PSMD11 PSMD12 PSMD13 PSMD14 PSMD2 PSMD3 PSMD4 PSMD5 PSMD6 PSMD7 PSMD8 PSMD9 PSME1 PSME2 PSME3 PSMF1 PSMG1 PSMG2 PSPC1 PSPH PSTPIP2 PTBP1 PTBP2 PTER PTGFRN PTGR1 PTK2 PTK7 PTMA PTMS PTP4A1 PTP4A2 PTPA PTPN11 PTPN23 PTPN6 PTRH2 PTTG1IP PURA PURB PVR PWP1 PXMP2 PYCARD PYGB PYGL PYM1 QARS1 QDPR QNG1 QSOX2 QTRT1 QTRT2 RAB10 RAB11A RAB11B RAB11FIP4 RAB12 RAB14 RAB18 RAB1A RAB1B RAB21 RAB22A RAB25 RAB27B RAB2A RAB2B RAB31 RAB32 RAB34 RAB35 RAB3D RAB3GAP1 RAB4A RAB4B RAB5A RAB5B RAB5C RAB6A RAB6B RAB6D RAB7A RAB8A RAB8B RAB9A RABAC1 RABEP1 RABEP2 RABGAP1 RABGEF1 RABGGTA RABL6 RAC1 RAC2 RACK1 RAD23A RAD23B RAE1 RAI1 RALA RALB RAN RANBP1 RANBP3 RANGAP1 RAP1A RAP1B RAP1GDS1 RAP2B RAP2C RARS1 RASA1 RASA3 RBBP4 RBKS RBM14 RBM22 RBM3 RBM33 RBM8A RBSN RBX1 RCC2 RCN1 RCN2 RDX REEP3 REEP5 RELCH RER1 RETREG3 REXO2 RHEB RHOA RHOB RHOC RHOG RHOT2 RILPL1 RNF11 RNF13 RNH1 RNPEP RO60 ROCK2 RP2 RPA3 RPAP3 RPIA RPL10A RPL11 RPL12 RPL15 RPL18 RPL18A RPL22 RPL27 RPL29 RPL30 RPL31 RPL36 RPL38 RPL4 RPL5 RPL6 RPL7 RPLP0 RPLP1 RPLP2 RPN1 RPN2 RPRD1B RPS10 RPS12 RPS13 RPS14 RPS15A RPS16 RPS17 RPS18 RPS19 RPS19BP1 RPS2 RPS20 RPS21 RPS25 RPS27 RPS28 RPS3 RPS3A RPS4X RPS5 RPS6 RPS7 RPS8 RPS9 RPSA RRAS RRAS2 RSU1 RTCB RTN3 RTN4 RTRAF RUVBL1 RUVBL2 RWDD1 S100A10 S100A11 S100A13 S100A14 S100A16 S100A2 S100A4 S100A6 S1PR5 SAAL1 SAP30BP SAR1A SAR1B SARNP SARS1 SBDS SCAI SCAMP1 SCAMP2 SCAMP3 SCAMP4 SCARB1 SCARB2 SCFD1 SCRN1 SCRN2 SCYL1 SCYL2 SDC1 SDC4 SDCBP SDCBP2 SEC11A SEC13 SEC14L2 SEC22B SEC23A SEC23B SEC23IP SEC24A SEC24B SEC24C SEC24D SEC31A SEC61B SEC63 SEH1L SELENOI SEPHS1 SEPHS2 SEPTIN10 SEPTIN11 SEPTIN2 SEPTIN7 SEPTIN8 SEPTIN9 SERBP1 SERINC1 SERINC5 SERPINB1 SERPINB12 SERPINB13 SERPINB2 SERPINB5 SERPINB6 SERPINB7 SERPINB8 SERPINH1 SET SETD3 SETD7 SF1 SF3B3 SFN SFPQ SFT2D2 SFT2D3 SGMS1 SGTA SH3BGRL SH3BGRL3 SH3BP5L SH3GL1 SH3GLB1 SH3GLB2 SH3PXD2B SH3YL1 SHB SHC1 SHMT1 SHMT2 SHOC2 SHTN1 SIGMAR1 SKIC8 SKP1 SLC11A2 SLC12A2 SLC12A4 SLC15A4 SLC16A1 SLC16A3 SLC16A7 SLC17A5 SLC1A3 SLC1A4 SLC1A5 SLC20A1 SLC20A2 SLC22A15 SLC25A3 SLC25A6 SLC26A2 SLC29A1 SLC29A3 SLC2A1 SLC2A4 SLC2A6 SLC30A1 SLC30A7 SLC33A1 SLC35A1 SLC35A2 SLC35B1 SLC35B2 SLC35C1 SLC35E1 SLC35E2B SLC35F2 SLC35F6 SLC35H1 SLC36A1 SLC36A4 SLC37A3 SLC38A1 SLC38A10 SLC38A2 SLC38A7 SLC39A1 SLC39A14 SLC39A3 SLC3A2 SLC43A3 SLC44A1 SLC44A2 SLC46A1 SLC49A4 SLC50A1 SLC5A3 SLC5A6 SLC6A11 SLC6A6 SLC6A9 SLC7A1 SLC7A5 SLC7A6 SLC7A8 SLC8A1 SLC9A1 SLC9A6 SLC9A7 SLC9A8 SLCO3A1 SLIT1 SLK SMAD4 SMAP1 SMG8 SMG9 SMPDL3B SMS SMU1 SMURF1 SNAP23 SNAP29 SNCG SND1 SNF8 SNRNP70 SNRPA SNRPA1 SNRPD1 SNRPD2 SNRPD3 SNRPE SNTB2 SNW1 SNX1 SNX12 SNX2 SNX27 SNX3 SNX4 SNX5 SNX6 SNX8 SNX9 SOD1 SORBS3 SORCS2 SORD SORL1 SPAG7 SPAG9 SPAST SPATA7 SPCS2 SPCS3 SPECC1 SPICE1 SPINT1 SPINT2 SPNS1 SPPL2A SPR SPRYD7 SPTAN1 SPTBN1 SPTLC1 SQSTM1 SRA1 SRC SRI SRM SRP14 SRP19 SRP9 SRPK2 SRSF1 SSB SSR1 SSR3 SSR4 ST13 ST14 ST3GAL4 ST6GALNAC2 STAB2 STAM STAM2 STAMBP STARD3 STARD3NL STAT1 STAU1 STEAP3 STEAP4 STIM1 STIMATE STIP1 STK10 STK24 STMN1 STOM STRAP STRN STT3A STUB1 STX10 STX12 STX16 STX3 STX4 STX5 STX6 STX7 STX8 STXBP1 STXBP2 STXBP3 STXBP5 SUB1 SUGT1 SUMF2 SURF4 SVIL SWAP70 SYAP1 SYNCRIP SYNGR1 SYNGR2 SYNGR3 SYNRG SYPL1 SYS1 SYT1 SYT5 SYTL1 SYTL3 TAB1 TACC2 TACSTD2 TAF15 TAGLN2 TALDO1 TARBP1 TARS1 TATDN1 TBC1D13 TBC1D20 TBC1D22A TBCA TCEA1 TCHH TCIRG1 TCP1 TDRD3 TECTA TES TFG TFRC TGFBI TGFBRAP1 TGM1 TGM2 TGOLN2 THBD THG1L THOP1 THUMPD1 TIA1 TIAL1 TIGAR TINAGL1 TIPRL TJP1 TJP2 TKFC TKT TLN1 TM9SF1 TM9SF2 TM9SF3 TM9SF4 TMBIM1 TMCO1 TMED1 TMED10 TMED2 TMED4 TMED5 TMED7 TMED9 TMEM106B TMEM109 TMEM123 TMEM127 TMEM134 TMEM138 TMEM165 TMEM167A TMEM168 TMEM179B TMEM181 TMEM184B TMEM192 TMEM205 TMEM219 TMEM230 TMEM243 TMEM259 TMEM267 TMEM33 TMEM43 TMEM45B TMEM50A TMEM50B TMEM51 TMEM54 TMEM63A TMEM63B TMEM87A TMEM87B TMEM9 TMEM97 TMEM9B TMOD2 TMOD3 TMPO TMPRSS11E TMSB10 TMSB4X TMTC3 TMX1 TMX2 TMX3 TNFSF13B TNFSF9 TNPO1 TOLLIP TOM1 TOM1L1 TOM1L2 TP53I3 TPBG TPD52 TPD52L2 TPI1 TPM1 TPM2 TPM3 TPM4 TPMT TPP2 TPR TPRG1L TPT1 TRAP1 TRAPPC1 TRAPPC10 TRAPPC12 TRAPPC2L TRAPPC3 TRAPPC4 TRAPPC5 TRAPPC6B TRAPPC8 TRAPPC9 TRIM25 TRIM29 TRIP10 TRMT112 TRMT61A TRNT1 TSG101 TSN TSNAX TSPAN1 TSPAN13 TSPAN14 TSPAN15 TSPAN6 TSPAN9 TTC1 TTC39C TTLL12 TTYH3 TUBA1B TUBB TUBB3 TUBB4B TUBE1 TUBGCP2 TUBGCP3 TUBGCP4 TUBGCP6 TWF1 TWF2 TXLNA TXLNG TXN TXNDC17 TXNDC5 TXNL1 TXNRD1 TYMP U2AF2 UAP1 UAP1L1 UBA1 UBA3 UBAP2L UBE2G1 UBE2H UBE2I UBE2K UBE2L3 UBE2M UBE2N UBE2O UBE2R2 UBE2V1 UBE2Z UBFD1 UBL4A UBLCP1 UBQLN1 UBR4 UBXN1 UCHL3 UCHL5 UEVLD UFC1 UFD1 UFM1 UGDH UGGT1 UGP2 ULBP2 ULBP3 UMPS UPF1 UPF2 UPF3B URM1 UROD USO1 USP14 USP15 USP32 USP47 USP5 USP7 USP8 USP9X USP9Y UTRN UXT VAC14 VAMP2 VAMP3 VAMP4 VAMP7 VAMP8 VANGL1 VARS1 VASP VAT1 VBP1 VCL VCP VDAC1 VDAC2 VDAC3 VIM VIPAS39 VKORC1L1 VPS11 VPS13A VPS13C VPS16 VPS18 VPS26A VPS26B VPS26C VPS28 VPS29 VPS33A VPS33B VPS35 VPS35L VPS36 VPS45 VPS4A VPS4B VPS50 VPS51 VPS52 VPS53 VSIG10 VSIR VSNL1 VTA1 VTI1A VTI1B WARS1 WASF2 WASHC2A WASHC2C WASHC3 WASHC4 WASHC5 WASL WBP11 WBP2 WDR1 WDR11 WDR13 WDR20 WDR45B WDR48 WDR77 WIPF2 WLS WWC2 XPNPEP1 XPNPEP3 XPO1 XPO6 XPOT XRCC6 XRN1 YARS1 YBX1 YBX3 YIF1A YIF1B YIPF1 YIPF3 YIPF4 YIPF6 YKT6 YTHDF2 YTHDF3 YWHAB YWHAE YWHAG YWHAH YWHAQ YWHAZ ZC3H15 ZDHHC12 ZDHHC13 ZDHHC17 ZDHHC20 ZDHHC21 ZDHHC3 ZFPL1 ZFYVE16 ZFYVE19 ZMAT2 ZMPSTE24 ZNF207 ZWILCH
